Paper: PMC6984821 (part 2 of 2)
Source: Rummagene, which extracts columns of genes from supplementary tables. Genes are given as human symbols even where the study used another organism, and not in the table's order.

Column: elife-53003-supp3.xlsx-S3-Unnamed_3
Caption: Results of the SILAC experiment representing MAP4K4 interacting proteins
Genes (1079): COX7A2, CAPZB, S100A13, ZYX, VIM, SRPRA, PHB1, NBEAL2, RAB3B, PSMC3, PAWR, VAPA, DPYSL3, DNAJB11, TMPO, CCT8, PPA2, AP2M1, TGM2, SLC25A3, PATL1, TOMM6, HNRNPUL1, EPN2, ARPC3, SBSN, CRTC2, ANPEP, RPA3, SND1, HNRNPDL, CPSF2, RPL14, SSR4, RPL18, DDX3X, PRDX5, CAVIN1, RP2, CDKL2, GPI, PPFIBP1, SNU13, PARVA, TRIM28, MYH10, PSME3, GAR1, ACTBL2, SDHB, SEC61B, TOMM20, SYNCRIP, CCT4, PTBP1, PPM1B, TOMM5, SF3B6, EIF4G2, AIFM1, SPTBN2, ARPC1B, PCBP2, AHNAK, NGLY1, TIMM8B, THRAP3, FAM227A, EIF4A1, NCKIPSD, VEPH1, MYH9, RPL27A, SAFB, CYB5B, HNRNPK, STOML2, CCT5, GC, KANK2, UQCRFS1, CS, SEMA7A, SLC12A2, PTX3, PTMA, TWF2, VPS45, SNRPD2, ACTB, ACTR2, ATP5F1B, STUB1, MRPL49, APEX1, DNAJB1, RANGAP1, AP3D1, HNRNPF, GPATCH4, HDLBP, YWHAB, RPL21, ARPC4, CAV1, MARCKS, EIF5A, TUBB4B, PTS, S100A11, NDUFB10, RPLP2, MYL6, RAB7A, LGALS3, TTN, LAMTOR3, RPL18A, SMU1, PDCD6, PLPP2, SF3B3, SF3B2, ARHGDIA, HSPD1, MAP4, FAM120A, DLG1, RPS7, NDUFS7, PDCD6IP, RPL27, MYL9, HSPA9, CCT7, AP2B1, ERP29, SIX5, VBP1, COX4I1, CTNND1, STK38, FBXO32, PLOD1, ANTXR2, DNAJC8, FLNB, CTSA, COPB2, TIMM8A, RAD23B, FSCN1, CYRIB, PYM1, RPS21, HNRNPA3, RPS2, DHX30, PRNP, FXR1, WDR77, BUB3, ASPM, FLII, CDH2, PARK7, PPP1CB, PLOD3, BCAS2, SEMA3B, EIF3E, TFRC, DNAJC10, KHDRBS1, IFI16, LARP4, RPL9, NDUFS5, RPL17, LMO7, FUBP1, HNRNPM, ELOB, WDR82, PLEC, RPL24, BCLAF1, RBM19, RPL22, YBX3, CAPN2, PPP2R1B, DECR1, PURA, TXLNA, STRN3, EIF3D, ADD1, MYOF, EDIL3, TOM1L2, TRMT112, PDIA3, TOLLIP, GRN, ANXA2, CDCP1, RPLP0, PSPC1, SSB, MSI2, YWHAZ, BAG2, DDX21, FN1, NDUFA8, AP2A2, CCT6A, ADRM1, SEC13, FOSL1, VTA1, IQGAP1, SSR3, MCRIP1, FGF2, VKORC1, G6PD, SIPA1, PSMA7, PLAUR, RTRAF, MTCL3, SNAP23, MAP4K4, RPL19, SHROOM3, DSG2, MARCKSL1, YBX1, TUFM, PEX14, PSMD1, RTCB, SRSF3, ANXA5, GLB1, NUCLEOLIN, PRPF8, ZC3H3, LASP1, NCAPG, SLC35F3, CALU, F5, XRCC5, SPECC1L, UQCR10, KCTD5, PALS1, YTHDF3, MRPL11, CSPP1, PDLIM1, RCC2, DNAH7, IVNS1ABP, UBAP2L, CNBP, CHCHD3, RPS27, SEC23A, PKM, RPL23, MAP1B, PRDX1, SNRPA1, CTNNB1, RPLP1, CCDC50, RNH1, RCN1, USP10, RAB8A, RPS10, PSMD3, CACNG6, CSNK2A1, CTBP1, NDUFS8, LAMTOR1, CKAP4, UBE2Q2, UQCC1, HMGB2, CCT2, CHCHD2, MINK1, SMC3, ALDH18A1, EIF6, EIF3L, EIF4E, PSMC6, PSMA3, LMNB2, CD59, GLG1, PDLIM7, PSMD6, DDX6, SDHA, FASN, RPL35, VASP, RPS16, OCIAD1, ARFIP1, YWHAG, EPB41L2, PRPF19, MFGE8, TPT1, ATP5PO, HSP90AA1, KPNA2, SLC2A1, PPP2R2A, TAGLN, EIF4G1, SLMAP, RTN3, LAMP1, PSMA5, NUP62, SNRPA, RBBP4, DSTN, HSD17B4, UPF1, MTX1, TRIM38, ELAVL1, TMX1, DDX1, RBM10, SCN8A, NCBP2, PDE4D, KIF11, CFL2, KARS1, PLS3, PEBP1, EIF3G, HMGA1, TRAP1, TMED9, PRKACA, LSM7, CORO1B, PPIA, COPRS, MOV10, MAPKAPK2, RIOX1, CFAP184, IPO5, GNG12, TRPA1, HNRNPA1, SERPINH1, STRAP, CTTNBP2NL, GNAS, EEF1D, RECQL5, CAMSAP1, TAGLN2, C1QBP, SEPTIN9, EEF1B2, ZC3HAV1, ECHS1, SF1, HNRNPL, HSP90AB1, SEPTIN7, CNOT9, KPNA4, DDX5, NDUFS6, MYO6, HNRNPH3, SEC62, ZFR, SVIL, CAD, P4HA1, RP1, RACK1, TPM2, ASPH, SNRPD1, PCM1, HSPA8, TCP1, BCAP31, PSMD8, ARCN1, NEURL4, PUF60, CHLSN, LMNA, TJP1, HSPA4, ALYREF, PARP4, P3H1, EZR, RRBP1, CDC42, PPM1G, ATP6V1E1, UCHL1, NXF1, CLIC1, FNTA, MRPL54, P4HB, COX5B, RPS3A, HK1, PSME1, SF3A1, EIF4A3, ITGB1, NDUFV3, LAMTOR5, OR1B1, CD151, VDAC2, RPS19, CCT3, OSBPL8, PAFAH1B1, DCD, DRG2, PFN2, CYCS, DSP, GNAI2, PSMC1, UNC5B, DLST, ESYT1, CPNE1, NEXN, A2M, COXFA4, CNTN5, SNRNP200, COX5A, CNP, SDC4, ATP2A2, KPNB1, TAF15, TMED10, PSMA6, TJP2, CLNS1A, PRKAR2A, PLSCR1, ANP32E, VDAC1, RPS17, ADD3, RDX, SPEG, BMP2K, TSPAN14, CLTA, TAGLN3, GNAQ, FHL2, RARS1, LRRC59, MATR3, COX6C, PSMD11, RPTOR, RPL29, ATP6V1F, PABPC4, FKBP1A, PFN1, PPP1CA, SEPTIN11, RPS11, MRPS27, KTN1, HMGA2, RAE1, FSIP2, INF2, KLC1, DBN1, CLINT1, GRID2, ARHGEF1, RBM14, SPINDOC, ITPA, RBMX, UQCRC2, RPL5, G3BP1, MOB2, KCTD17, NT5DC2, ERH, RPL8, ZRANB2, MRPS28, TIMM13, RPL28, MCM3, MRPS16, SRSF1, NPM1, RPS28, MORC2, CSRP2, SRSF4, TUBB, CFL1, LIMA1, NSUN2, SCEL, PEX6, HNRNPA2B1, CTTN, LDHA, HNRNPD, ILF2, CLTB, SELENOF, ITGA3, ENO1, MSH5, RPS29, VDAC3, RPL7, PAIP1, COLGALT1, PNO1, LRCH2, LRP1, NT5E, SART1, RPN1, KMT2A, DAP3, H1-0, LSM14A, DDX17, PLOD2, POLR2E, TOR1AIP1, NIBAN2, SLC14A1, PRRC2C, WDR1, CSDE1, HSD17B10, AMOTL1, FUS, CD2AP, NANP, PSMC4, OTUD4, ACTR1A, GNB1, SNRPF, CSNK2B, IDH2, SSR1, OGDH, EPN1, TAX1BP3, DUT, DNAJA2, RSL1D1, MTCH1, NBAS, FLNC, PHB2, NDUFA2, CYC1, SPTAN1, ACO2, SSBP1, AP2A1, NCBP1, KHSRP, P4HA2, PPIH, EIF3H, ARPC5, EEF1G, COX7C, TPM1, H4C1, PSMD7, COPB1, ZNF185, XRN2, G3BP2, SRSF9, SUB1, DYNLT1, SRP14, PRMT1, FARP1, PGRMC2, PPP1CC, RPS27A, RCN2, FARSB, H1-5, SDCBP, SEC31A, ARPC1A, GLIPR2, GAPDH, ATAD1, SHMT2, SRSF5, IGF2BP2, RAB10, LACTB, RREB1, NUDC, RPL23A, SOX3, CANX, PCMT1, CALR, SPARC, MTCH2, SLC39A7, DHX9, RPS8, QPRT, SPECC1, UQCRH, SF3B1, RRM1, SEPTIN14, NMT1, CNTRL, CD44, EIF3B, PFDN2, MTHFD1L, GPRC5C, PURB, GDI2, TMOD4, EIF5B, CTBP2, HGS, KCTD2, IMMT, MEAK7, PDHB, FAF2, PSMD2, PRDX3, RPS20, ANXA11, RPL4, TCEA3, AKAP12, PPP3R1, STRIP1, GNB2, CYBRD1, TSPO, EIF4H, AASDHPPT, CDH13, EFHD2, GRWD1, RPS6, PPP1R12A, DHX15, TCEA1, PSMD12, CRTAP, TECR, TXN, STK24, BANF1, HSPE1, MTREX, EDF1, FEN1, THEMIS, PRPF4, PSMB6, GNAI3, MAPRE1, ANO10, TARDBP, MOB4, ACTN1, RPL10, RAI14, DYNC1H1, NEGR1, GRSF1, RPS4X, IPO7, COG2, PSMA4, LSM2, CACYBP, TOMM40, RPL15, MYLK, TOMM22, VAPB, CPAP, ATP6V1B2, STMN1, RPS9, EIF3A, ERP44, SLC25A5, HSP90B1, FRYL, PLAU, RPS5, LCA5L, RPL11, PAICS, CNOT1, UGGT1, PCDHB4, ARPC2, OXLD1, LGALS1, DYNC1I2, PIAS4, EIF4B, LUC7L3, SCFD1, PFDN5, NDUFV1, BSG, SPIN1, GEMIN4, SQSTM1, COTL1, MYO18A, GNA12, HNRNPC, BEND3, CNOT12, ANP32B, LDHB, ADAM10, ACTN4, CAPRIN1, FLG2, DAB2, DENND5A, TOM1, CAP1, COX6B1, CCAR2, RTN4, RPL12, RPS23, ACTR3, BASP1, HRAS, CLTC, PSMC5, PSMA1, COPA, RPS14, SNRNP70, LRPPRC, SET, BRF1, RPL10A, GIPC1, SCFD2, PACSIN3, PLEKHG5, FAU, XRCC6, RPS3, STRN4, FRRS1, PA2G4, RALA, IMPDH2, USP9X, PSME2, SF3B4, GANAB, ADCY1, PHAX, ACAT1, RPL38, PGAM5, EIF2S1, SF3A3, NDUFA6, UBA1, SRRT, CIRBP, PRKAR1A, NOLC1, LAMTOR2, RPS25, RGS17, VCP, TWF1, RPL13, HADHA, NAP1L4, LRRK2, CKAP5, EIF3M, HYOU1, ACLY, GSTP1, LRRFIP2, S100A9, MYO1C, ZNF436, DCTN3, ABCD3, PTGES3, TPI1, NDUFA9, COX8A, SNRPD3, DUSP10, PALM2AKAP2, CAPZA1, APOH, NACA, RIOK1, TLN1, PLPP3, TPM4, CPAMD8, GSN, NF2, SIKE1, TFG, SLIRP, TRA2B, PRPS1, SRP9, DNAJA3, FH, AP1M1, FLNA, RPN2, NONO, FKBP10, PRDX6, NDUFS2, YWHAH, CAPZA2, SH3BGRL, MACF1, NDUFS3, DLD, NOP2, TSPOAP1, HNRNPR, HSPH1, PHLDA1, PHGDH, PRMT5, QKI, ANXA6, IGF2BP3, RAN, IFT122, RUVBL1, LSM6, S100A16, NME2, NAP1L1, RANBP1, RPL7A, MCM2, FUBP3, CHP1, SRSF6, TRIM25, AHSG, RUVBL2, SFPQ, LMNB1, SH3BGRL3, COPG1, TMEM214, GPR17, TPM3, RPL32, NANS, CD47, EIF3I, HNRNPAB, JAKMIP1, YWHAQ, MVP, HMGB1, MAT2A, IGF2BP1, VCL, NDUFS1, AP2S1, LRRFIP1, EFTUD2, MSN, RPL3, MTDH, CNN2, EPRS1, SPTBN1, SSRP1, CEP170, U2AF2, NDUFV2, ACOT12, CAVIN3, DDB1, CUL3, PRDX2, XRCC1, UQCRC1, RPS18, POTEJ, PGAM1, MCAT, TKT, PICALM, RRAS2, RPA1, C16orf96, EEF2, SLC3A2, HIP1, HADHB, CNN3, HNRNPU, CDC37, PPP1R18, ANXA1, NASP, PPP2R1A, LARS1, TMOD3, DENR, PABPC1, PPP2CA, SNX9, ILF3, MDH2, IST1, STRN, H1-10, SLC1A5, RPL31, DIMT1, RPS15A, RRAS, ATP6V1A, SRRM2, CTNNA1, GRPEL1, RPS24, TOP1, ATP6V1C1, S100A10, ARPC5L, EIF2S2, PGK1, TOMM7, EIF2S3, PPIB, CALD1, RPS12, MYO1B, EPHA2, ATP5F1A, PGRMC1, PDLIM4, STIP1, HNRNPH1, CNOT7, PRKAG2, RPL6, GNA11, CYB5R3, RPSA, YWHAE, NIPAL4, RPL35A, EIF2A, SRSF7, GMPS, CSRP1, POLR2L, NNMT, DCTN2, ATP5PB, ATP5F1D, PRKCSH, UQCRB, LARP1, JUP, GOLGA3, EIF4E2, APOA1, HNRNPH2, DSTYK, CORO1C, SKP1, NDUFS4, NDUFA5, MIF, PDIA6, RPL30, IKBIP, CBX3, DAD1, PDIA4, GNG5, UBE2N, GNB4, HNRNPA0, DBNL, MTX2, RPS13, MYCBP, RGS20, CAPNS1, PCBP1, ATP5PD, TXNDC5, RPL34, S100A6, RPL13A, PSMA2, LYAR, SEC22B, DNAJA1, PARP1, FBL, SERBP1, RBM39, HSPA5, HSPB1, FXR2, OCIAD2, RPL36, RPS26

Column: elife-53003-supp4.xlsx-S4-Unnamed_1
Caption: Results of the SILAC experiment representing targeted MAP4K4 phospho-profiling
Genes (317): MEPCE, FRYL, PRKRA, EPHB2, TNS3, EFR3A, NACA, BUD13, SSH1, IVNS1ABP, ITPR3, HAUS7, NOLC1, BICC1, RBM14, PEX14, TWF1, MARK2, RIOK2, OSTF1, PEAK1, LEMD2, TJP2, KIF11, GFPT1, ABCA1, TAF12, PARD3, HSPB1, EVA1A, SRC, U2AF2, RBM10, NEK1, KLC1, PDCD4, DOCK4, OXSR1, UPF1, SLMAP, CALD1, ATXN2, BBX, FLNB, BTAF1, FXR2, ADD1, SCEL, AAK1, RBM17, DENR, SPECC1, GSK3B, LYN, E2F7, LARP1, SRSF6, PSMD1, NEXN, NPM1, ZYX, EPN2, TRPT1, EIF2A, DERL1, AFAP1, ESF1, GIPC1, PARN, WDR20, SSH2, SKIC2, NOP2, JCAD, GIT1, RBM6, LUZP1, VAPA, WDR77, U2SURP, SURF6, GRIK5, DSN1, ZMYM4, TNIK, NUFIP2, SNTB2, MTDH, UFL1, SYNJ1, MORC2, RALY, EP400, PHAX, CCNT2, SNTB1, CETN2, ZC3HC1, OBSCN, FLII, COPRS, PCM1, SRRM1, VDAC1, MCM2, COPB2, BSN, PHF6, GRSF1, ACTN1, UHRF1, NUCKS1, LSM12, NRDC, NOL4L, CCNL1, NAF1, EPN1, AFF4, PATL1, SMC4, MTCL1, MYO5A, CNN2, TTC7B, YAP1, PAXX, SPECC1L, SCAF8, DOCK7, WAC, G3BP2, MAP1B, EEF1B2, CCNY, KTN1, LSM11, CDK3, G3BP1, ANLN, RAI14, MAP4, FLNA, GTF2I, LMNB1, MYO9B, EFHD2, ITGAM, ADAM9, SCRIB, TCEA1, SRRT, LZTS2, FARP1, IGF2R, VDAC2, ABCF1, CBX1, AMOT, SVIL, POP1, CIRSR, SEPTIN9, PUM1, PPP6R3, MFAP1, CGNL1, SMTN, DSG2, LIMA1, HMGA1, EEF1D, PTS, IWS1, SRSF1, SIPA1, ZEB1, PHRF1, MACF1, TLN1, COG2, STUB1, CLK3, LARP4, SAFB, TOE1, AGFG1, MPRIP, EMD, KLC2, LMNA, XRCC1, MYO1C, HDGF, FOXK1, TRIM28, LMO7, JUN, SRRM2, RBM5, PRCC, SRSF9, PPP1R12A, IRS1, CDK12, STMN1, TRIP12, SBF1, LMNB2, NOL8, ANKS3, NKAP, CSTF3, TRIP10, STRN, POTEE, PSD3, BMP2K, MYH10, IRS2, TANC2, DAB2, TXLNA, RMDN3, PML, DHX29, EPHA2, SSRP1, PAK2, RRAS2, UBR4, CNOT2, SUFU, TRA2A, UBQLN2, TP53, RP2, PPP4R2, RUSC1, TRA2B, BET1, SKA3, MDC1, AAAS, SYNRG, RIF1, RBMS2, NUMA1, RBP1, MYEF2, SRPK1, SPAG1, HUWE1, CLINT1, JUND, HACD3, PPM1B, CD44, MOV10, PSMD2, SCFD1, SYNPO, CDC26, OTUD4, MPDZ, KCTD5, MUS81, PKN2, WDR26, RIOK1, STRN3, GNL1, ILF3, TP53BP2, ITGAL, GBF1, FMNL2, TPD52L2, RBM34, HNRNPK, SF3B2, CDK1, FAS, DUT, PTTG2, CCNH, PDPK1, RPP30, C2CD5, DGCR8, TOM1, POLR1G, SRSF7, REPS1, RBM25, CTR9, RBM15, SYAP1, BEND3, PLEC, FLNC, AP3D1, STRN4, MYLK, MAP1S, SRSF3, NCBP1, FNBP4, SPTBN1, TJAP1, NOP58, BICD2, RFTN1, PELP1, PALM2AKAP2, RBM39, ZFYVE19

Column: elife-53003-supp4.xlsx-S4-Unnamed_3
Caption: Results of the SILAC experiment representing targeted MAP4K4 phospho-profiling
Genes (560): RBM17, SRSF10, MARK2, PELP1, ITGA5, CASK, OTUD4, PAXX, NUMA1, NCKIPSD, PRKAR1A, ARK2N, SYAP1, TP53, MUS81, TOM1, PAK2, MYO18A, IGF2BP2, CNN2, LEMD2, SEC61B, UPF1, RPL30, CETN2, ILF3, SKA3, SSH2, HNRNPA1, CGNL1, PTTG2, DSN1, BUD13, MCM2, TWF1, EP400, AMOT, MTDH, RALBP1, IVNS1ABP, NAP1L4, USP15, ANKIB1, PGRMC2, SPTBN1, MYLK, RIOK2, PRKACB, RPL23A, POLR1G, HDGF, WAC, CTPS1, OSTF1, POTEE, TRIM28, NIBAN2, ANAPC1, MOV10, FARP1, NUCLEOLIN, PARN, H1-5, SRRM1, FLNB, MLPH, SEC31A, PARD3, PLEKHA6, HUWE1, PIEZO2, SAFB, RBM25, SSRP1, TP53BP1, PXN, LMNA, EEF1D, MYO1C, PDPK1, PCYT1A, YTHDC1, DAB2, PPAN, NEK1, DUT, NAF1, RBM39, CSTF3, PRRC2B, TMEM230, YBX1, SQSTM1, STARD3NL, IGF2R, MICAL3, PTGES3, MKI67, SRSF9, HACD3, RBM14, WDR26, LRRC56, PSMD2, HTATSF1, SCFD1, OBI1, WDR20, TRPT1, PPHLN1, GJA1, STMN1, PPP6R3, CCNYL1, CHAMP1, ADAM17, DOCK4, EIF5B, DNAJC5, CLASP1, MCRIP1, TRAFD1, TMPO, SRSF6, TJP1, MAP4, PDLIM4, XRCC1, FRYL, DSG2, RPLP0, GNL1, NRDC, PPP4R2, DENR, MAPK6, SMTN, FBXO46, SIPA1L2, VCL, CDK11B, CTTN, G3BP1, LMO7, GTF3C3, IRF2BP2, FLNA, RAD23B, ZC3H13, ADAM9, RFTN1, PSD3, ATXN2, LMNB1, BICC1, ANKS3, AKAP11, GTF2F1, RUSC1, SAMD4A, PGRMC1, RBMXL1, TJAP1, HNRNPA2B1, SH2D4A, NPM1, SNAP23, PTPN14, PLEKHG3, BBX, CTNNA1, IRS2, YAP1, GRIK5, LSM11, MYBBP1A, PRRC2C, FMNL2, CIRSR, SMARCC2, WDR77, NOLC1, RPL12, RBM15B, PPP1R12A, PHAX, TLN1, CNOT12, TOR1AIP1, ZBTB16, AHNAK, ZEB1, SYNRG, WRNIP1, SRSF7, REPS1, TAF12, KLC1, COG2, TRIP10, COPRS, SRC, DGCR8, DOCK7, NOL8, SLC16A1, AFAP1, MORC2, GPS1, ZFYVE19, JCAD, EMD, DHX29, CYBRD1, SMARCC1, RBM10, RBM6, NF2, CBX1, RP2, HNRNPA3, CTR9, IRS1, LARP4, RPS27, CLNS1A, ARHGAP29, ZDHHC5, ATP11C, THUMPD1, CALD1, SREK1IP1, KPNA3, PLEC, LZTS2, GNG12, PHF6, SEPTIN9, OXSR1, BMP2K, IQGAP1, UHRF1, FNBP4, NOL4L, ARID1A, POP1, EBAG9, HMGA1, SPTAN1, MYO9B, EVA1A, ZC3HC1, FASN, ZNF292, ESF1, TOE1, CCNY, SLC12A4, SH3KBP1, ADD1, UBR4, PATL1, BSN, U2SURP, TNIK, LRRFIP2, PRKAR2A, ACIN1, BEND3, GTF2I, PDCD4, ARHGEF12, STAMBPL1, MACF1, DYNC1H1, VIM, TJP2, VDAC1, TTC7B, MAP1S, SEMA4B, STRN3, EPN2, LUZP1, NOP58, CTNNA2, TRA2B, JUN, NEDD4L, DLGAP4, LYN, UBAP2L, JUND, CNOT2, LIMA1, SMC4, RALY, GSK3B, BCL2L12, MAP1B, CCNT2, PIEZO1, SRSF3, GIGYF2, SYNJ1, LMNB2, EIF4G1, SART1, HECTD1, ARHGAP5, U2AF2, SSH1, TANC2, PEAK1, RPP30, BCKDHA, SLC4A10, CLTA, TGFB1I1, SORBS2, ABCA1, RIOK1, TNS1, STRIP2, RAI14, HSPH1, ARHGEF11, PPP1R18, BET1, PLEKHA5, PFKFB3, IWS1, RPLP1, MEPCE, OBSCN, SDAD1, SIPA1L1, ZNF185, LAMTOR1, NUCKS1, CCDC86, SRSF1, RB1CC1, FIP1L1, SNTB1, FKBP15, SRFBP1, PML, FLII, SIPA1, CD44, AMOTL1, COPB2, AAK1, NEXN, MTCL1, AFF4, CDK1, ZRANB2, TP53BP2, EEF1B2, PACSIN3, UFL1, MPRIP, MYO5A, EPHA2, PRP4K, CTNNB1, HNRNPH1, SPINDOC, SEC22B, GIT1, DBN1, EIF2A, RBM34, SH3GL1, BCKDK, IRF2BPL, EPN1, NUFIP2, SNTB2, CLK3, SCRIB, GFUS, HSPB1, CNKSR2, ANLN, AKAP12, LRRC47, CCNH, KCTD5, HNRNPUL1, SLC4A7, CEP170, CARHSP1, GIPC1, CANX, EPHB2, EFHD2, CLTC, HAUS7, STRIP1, ANKRD17, SPECC1, RBMS2, PALM2AKAP2, ZBTB7A, RPS3, MAP4K4, SCEL, CDH6, SVIL, TNRC6A, SCAF8, SRRT, CDK12, SRPK1, DPYSL3, VAPA, RSL1D1, RMDN3, ZC3HAV1, PRCC, VIRMA, EPS8L2, LARP1, E2F7, SF1, EPRS1, PHRF1, SBF1, PRKRA, SLC9A1, RPL4, VDAC2, JUP, ITPR3, CDH9, ITPRID2, PSMD1, MAP3K7, PCM1, EPS15L1, STUB1, EPB41L2, KIF11, PDHA2, STRN4, H1-4, SIPA1L3, ABLIM3, SURF6, TRIP12, ANP32B, MARCKS, CHCHD3, ZYX, GPRC5C, KLC2, RPLP2, RRAS2, ABLIM1, NACA, GFPT1, SORBS3, USP10, NCAPG, ARFGAP1, TXLNA, SNRNP70, LIMCH1, TCEA1, FXR2, TRA2A, CDK11A, MYH10, ABCF1, LRRFIP1, SYNPO, HSPA4, PTPN12, BCLAF1, MPDZ, MDC1, GRSF1, DCBLD2, RBM15, THRAP3, BICD2, ARHGAP22, LARP4B, SSB, BSG, KPNA2, NOP2, GBF1, CLINT1, AAAS, CDC26, CCNL1, FLNC, PIK3C2A, TPI1, RBM5, NCBP1, SKIC2, CDK3, TCOF1, JPT1, MFAP1, PICALM, TPD52L2, MYEF2, SUFU, STRN, TERF2IP, EIF3CL, MCC, NDUFV3, RIF1, CAD, SRRM2, CHLSN, DERL1, NUP155, PPM1B, ZRSR2, NKAP, AGFG1, LIG3, CAMSAP2, LSM14A, PKN2, EFR3A, ADD3, PUM1, IFI16, SLMAP, DYNC1LI1, FOXK1, SMN1, RPS6, ACTN1, SPECC1L, AP3D1, ZMYM4, PTS, MAP7D1, YWHAQ, LSM12, AFDN, PEX14, HNRNPK, CTTNBP2NL, SF3B2, CTNND1, KTN1, C2CD5, G3BP2, ZC3H18

Column: elife-53003-supp7.xlsx-S7-Unnamed_2
Caption: Genesets used in the study
Genes (9): SPP1, AURKA, AMOTL2, AMOT, PPP1R3B, IGFBP3, ALCAM, ANKRD1, CCN1

Column: elife-53003-supp7.xlsx-S7-Unnamed_3
Caption: Genesets used in the study
Genes (9): AMOTL1, ANKRD1, DAND5, AXL, DUSP14, STARD7, CCND1, GATA3, BIRC5

Column: elife-53003-supp7.xlsx-S7-Unnamed_4
Caption: Genesets used in the study
Genes (10): CCNE2, AMOTL2, GET1, SFTPC, GNB5, CENPW, CCN2, SGCA, AXL, EDN1

Column: elife-53003-supp7.xlsx-S7-Unnamed_5
Caption: Genesets used in the study
Genes (10): CDKN2A, PTPN6, BICC1, NLRC4, PRKCQ, CDC6, CCN2, CCN1, ANKRD1, CCND1

Column: elife-53003-supp7.xlsx-S7-Unnamed_6
Caption: Genesets used in the study
Genes (11): CDK2, PPP1R3B, MYH7, KDELR2, DUSP6, CCN1, TESK1, SLC5A3, BIRC5, DCHS1, CENPA

Column: elife-53003-supp7.xlsx-S7-Unnamed_7
Caption: Genesets used in the study
Genes (10): CCN1, DCHS2, LIPA, PCNA, TEAD4, G6PD, EDN1, TAGLN, CDC20, CCN2

Column: elife-53003-supp7.xlsx-S7-Unnamed_8
Caption: Genesets used in the study
Genes (10): FAT1, TRIB3, GPER1, CCN1, PLK4, PIK3C3, EDN1, CDKN2C, FBXO44, TAGLN

Column: elife-53003-supp7.xlsx-S7-Unnamed_9
Caption: Genesets used in the study
Genes (6): CENPF, PRKX, FAT2, EGR3, DTL, CASP3

Column: elife-53003-supp7.xlsx-S7-Unnamed_10
Caption: Genesets used in the study
Genes (5): SPP1, DUSP6, FAT3, EGR4, COL4A3

Column: elife-53003-supp7.xlsx-S7-Unnamed_11
Caption: Genesets used in the study
Genes (7): S100A4, PPP1R3B, ZNF318, MMP14, CRIM1, FAT4, EGR1

Column: elife-53003-supp7.xlsx-S7-Unnamed_12
Caption: Genesets used in the study
Genes (6): TAGLN, CCN2, CDK6, ETV5, FRMD6, ITGB1BP1

Column: elife-53003-supp7.xlsx-S7-Unnamed_14
Caption: Genesets used in the study
Genes (5): IKBKB, LATS2, ARPC5, DAB2, PUF60

Column: elife-53003-supp7.xlsx-S7-Unnamed_15
Caption: Genesets used in the study
Genes (5): GATA3, NF2, DDAH1, MALT1, EIF2AK1

Column: elife-53003-supp7.xlsx-S7-Unnamed_18
Caption: Genesets used in the study
Genes (5): DUSP1, PRKCQ, PRKAG2, RFLNB, STK3

Column: elife-53003-supp7.xlsx-S7-Unnamed_19
Caption: Genesets used in the study
Genes (5): SLC20A1, DUT, APP, ATP11B, STK4

Column: elife-53003-supp7.xlsx-S7-Unnamed_20
Caption: Genesets used in the study
Genes (5): TCEAL4, ECT2, S100A4, TXNDC5, TEAD1

Column: elife-53003-supp7.xlsx-S7-Unnamed_21
Caption: Genesets used in the study
Genes (5): RALGDS, MAP4K4, GFOD1, EMP2, TEAD2

Column: elife-53003-supp7.xlsx-S7-Unnamed_22
Caption: Genesets used in the study
Genes (5): ETV5, YKT6, EPHA3, TEAD3, MSRB1

Column: elife-53003-supp7.xlsx-S7-Unnamed_24
Caption: Genesets used in the study
Genes (5): TP53, MICALL1, PRSS23, FLNA, FMNL2

Column: elife-53003-supp7.xlsx-S7-Unnamed_25
Caption: Genesets used in the study
Genes (5): WWC1, FSCN1, SBF1, NFATC3, GDPD5

Column: elife-53003-supp7.xlsx-S7-Unnamed_26
Caption: Genesets used in the study
Genes (5): SOX2, FSTL1, GNG12, WWTR1, PPP1R13B

Column: elife-53003-supp7.xlsx-S7-Unnamed_27
Caption: Genesets used in the study
Genes (5): TIMELESS, GADD45B, H2BC12, BCAN, YAP1

Column: elife-53003-fig6-data1.xlsx-6B-Gene
Caption: Qunatification of STRN4 interacting proteins and in vitro MAP4K4 kinase activity and AI growth
Genes (8): PPP2CA, MAP4K4, PPP2CB, CTTNBP2NL, SLMAP, STRN4, STRIP1, SIKE1

Column: elife-53003-fig3-data1.xlsx-3B-Gene_Symbol
Caption: Quantification of MAP4K4 interacting proteins and phosphopeptides
Genes (8): SLMAP, STRN, STRIP1, STRN3, PPP2R1A, MAP4K4, STRN4, MOB4
